Paper: PMC13533696
Source: Rummagene, which extracts columns of genes from supplementary tables. Genes are given as human symbols even where the study used another organism, and not in the table's order.

Column: Table1.docx-0-Human
Genes (7): MX1 CXCL9 OASL IFIT2 IFNB1 CXCL10 GAPDH
